Gene lists read by software from the paper's tables and supplementary files (Rummagene). Names were converted to human gene symbols, whatever the organism studied; row order is not kept.

Genes (7): MSH3, ACVR2A, PRDM2, DOCK3, ESRP1, JAK1, RNF43
Column: v1.xml-Table_1-Gene

Paper: PMC9123850
